Paper: PMC3483216
Source: Rummagene, which extracts columns of genes from supplementary tables. Genes are given as human symbols even where the study used another organism, and not in the table's order.

Column: 1471-2164-13-180-S5.csv--Gene_SYMB
Caption: Normalization and analysis of the data was performed in R/Bioconductor [**5**]  Additional file 5Table S3. Full list of the DE genes after collapsing. Column 1: Probe ID; Column 2: log2FCs of the contrast TTA vs. Control for sampling point 8.weeks; Column 3: log2FCs of the contrast TTA vs. Control for sampling point 17.weeks; Column 4-6: Gene annotation: Gene name, gene symbol and e-value. Column 7-8: Significance of the corresponding gene for the corresponding contrast. Column 9: Joint between GeneID and Symbol, as used in the heatmaps  Click here for file
Genes (217): ACAD8, ACADS, ACE, ACTA1, ACTN2, ACVR1, ADO, AGL, AIFM1, AKT3, ALDH1L1, ALDOA, AMT, APC, APH1B, ARL8A, ATF4, ATP7A, BECN1, BIRC6, BLMH, BTBD2, BTC, BUB1B, CAPZB, CASQ2, CCT6A, CD81, CDC37, CDC42EP3, CDK4, CDS2, CHMP5, CLIC4, CLPP, CNN3, CNOT3, CNOT7, CPT1A, CRCP, CSN2, CUL2, CUL4A, CYCS, DCUN1D2, DDAH1, DDOST, DDX49, DHX15, DHX16, DLL4, DOHH, DQX1, DTNA, DYNC1H1, ECH1, ECSIT, EGFL8, EGLN1, EIF3I, ERAP2, ERCC2, ETS1, FASTKD4, FBXL4, FBXW2, FLNA, FNTA, FOXD4L1, FOXP4, FSCN1, FUT8, G6PC3, GCN1, GMCL1, GMPR, GMPR2, GNAS, GPKOW, GYS1, HADHA, HAND2, HAO1, HBEGF, HEXA, HEY1, HIRA, HK1, HSPA1A, HUS1, IDH3A, IDH3B, IDH3G, ING3, IRX3, IRX5, JUN, KAT2B, KAT5, KDM1A, KIF3B, KIF5A, KIFBP, KLC4, KLF9, LNX2, LOXL3, LTBP3, MAP3K20, MBNL1, MC5R, MED15, MED28, MEIS1, MFN1, MIPEP, MLF1, MLXIP, MPRIP, MSH2, MT-CO3, MTX2, MYH6, MYL9, MYLK3, MYOM1, NAA35, NAA50, NBN, NCK2, NDRG3, NEBL, NFX1, NPNT, NR4A1, NXF1, OBSCN, OPA1, OXA1L, OXSR1, PA2G4, PABPC1, PADI2, PAOX, PARN, PARVB, PAX5, PCCB, PCSK6, PDK1, PDPK1, PEX13, PGM1, PHKG1, PIN1, PKD2, PLOD1, PLPP3, PMPCB, PNPT1, PON2, PPP2R1A, PRKAG2, PRMT1, PRPS2, PRSS16, PSMD1, PSME3, PTCD2, PTGR3, RCAN1, RHEB, RHOA, RHOT1, RND2, RNPS1, RYR3, S1PR1, SARDH, SCO2, SDR16C5, SESN1, SFRP5, SGPL1, SMARCB1, SMTN, SNTB2, SPAG1, SPTAN1, STK11, STX2, SVIL, SYT6, TCTN1, TIMM23, TIMM44, TJP2, TMED2, TNNT2, TNS2, TOMM34, TPM1, TRIP12, UBA3, UBA5, UBE3A, UBR4, UPF2, UQCRC1, UQCRC2, VAC14, VBP1, VIPR1, WBP2, XRN2, XYLB, ZEB2
